Paper: PMC11616010 (part 2 of 3)
Gene lists read by software from the paper's tables and supplementary files (Rummagene). Names were converted to human gene symbols, whatever the organism studied; row order is not kept.

Column: crc-24-0310_data_sheet_2_suppsd2.xlsx-DE_Cluster_2_MDS_vs_AML-Column_1
Genes (1004): TTC19 ISG20 ITGAL IER2 ARPC1B MBD5 MDM4 SH2D2A IL2RG STAT4 AP3B1 HSPB1 RBPJ HNRNPA1 ARHGAP35 S100A10 ST3GAL1 DENND4A SRSF4 NARS2 RORA MYLIP PDCD1 COA1 UST CASP4 XAF1 MDFIC COX5B RHOQ PSMB9 S100A4 AHNAK LGR6 DSTN EVL PRSS23 SNX9 CD8A TBC1D31 SUZ12 GOLGA8A FNBP4 XPO5 SARAF PLXND1 CRTAM GALNT3 ANXA2R EPG5 PTK2B SCML4 FHIP2A COG5 CMC2 FLI1 EEIG2 BTG3 CSDE1 LAIR2 LRRFIP2 POLR2L ATXN1 KLRG1 MED15 CLIC3 LAT FNIP1 LDLR ANKRD11 PTGDS ANKRD28 FAM53B CMC1 RPL13A APPL1 OSTC WDR47 ZNF276 DOCK8 DHX36 SMAP2 UBB VAMP8 PTPN7 LCP1 SH3BGRL3 YWHAQ CD2 CEP85L UBAC2 PSMD12 CFL1 CAPZA1 ERCC6L2 CYRIA UTY BAX RAB29 TGFB1 ZNF91 IFNG PRDX5 CKAP2 ANKRD12 CEP128 EOMES MTFR1 ZNF655 RNF115 ZFYVE28 FTH1 ARHGAP12 TTC39B OFD1 VASP FYN PRR5L TAGLN2 ARL17A TMEM14B RPS10 MCTP2 SFPQ COPS9 ZFAND3 CREM PRKCH NKG7 FUBP1 PGK1 PARP9 YES1 SELPLG DLG1 STAT5B GSPT1 YTHDC1 FKBP11 COX6B1 ATP5PF SNED1 AGTPBP1 HSP90AA1 FOS BIRC3 BAZ2A BOD1L1 TTC39C ZNF831 NUP58 S1PR4 XCL2 LY6E HERC4 PPP2R5C SUB1 MBNL1 CSTB BTBD9 FLNA TRERF1 STK38L RASA1 RFTN1 KIAA0232 USP24 CARD11 RBM3 TPST2 ACSL1 FGFBP2 ADAMTS10 CDC27 LDHA SLC4A4 IKZF2 MT-ND5 ST3GAL5 CSGALNACT1 MAN2A1 CX3CR1 HIVEP2 POLR2J3 ARL17B BIRC2 SUPT6H BACH2 CEMIP2 GNAQ DBI RAB9A GPCPD1 ARHGAP25 STAT3 SNRPG STAT1 HDAC9 JUN ISG15 NMT1 ARID1B CMTM7 PRELID1 ESYT2 UQCR10 USP25 PDZD8 FOSB SKIL KRTCAP2 CD44 FKBP5 PTPN22 DIP2A HSPH1 TNFRSF9 PITPNC1 SMARCA2 SFXN1 GOLM2 ABHD17A ZEB1 ITGA4 SAR1A RPS6KA3 LILRB1 WDFY2 ADAMTS17 SUCLG2 ZNRF2 CD69 RPL23 FBXW11 PAG1 ELF2 SLC25A3 SAMD3 SPECC1L WDR1 MRPL41 SNRPA1 ATP5ME NFX1 SLAMF7 GLS RESF1 LCP2 NDUFA3 MRPL34 TGFBR1 IL2RB RAP1GAP2 CDC37L1 FHIT ZFP36 RNF145 BTG1 CYRIB UFL1 BUB3 RSF1 COX7A2 NECAP2 WNK1 AKT3 ARID5B TBCA MT-CO2 ARHGAP17 NPAT PPP1R12A B2M GCC2 EFNA5 TRAT1 CHCHD10 POLH SH3GLB1 PHF20L1 PRRC2C PAM KAT6B PNN ANKHD1 ADGRG1 TOX RAB28 NCOA3 CDR2 ELL2 BRK1 ASMTL TENM1 CCNH TMSB10 PPIA PTPN4 RPS20 PLEKHA2 ESYT1 SSH2 PDE4A NCOA1 HNRNPH3 GAS7 ITGA5 PCNX1 CYTH1 PTPRC CDC14A PHF20 KDM6A SYNE1 SRGN SS18 PIP4K2A SRSF3 ZNF638 ALOX5AP CD70 JAK2 SMURF2 ANKRD44 SPTBN1 BPGM SMG6 AUTS2 ZBTB7A ARPC5L GGA2 NCAM1 NICOL1 NIBAN1 GLCCI1 GYPC USP16 COX16 BIN1 C12orf75 CCDC88C MT-ND2 YAF2 KLRB1 REL NUCB2 DOP1B PLCL2 TMEM65 MYO3B ARAP2 TMF1 TBC1D32 PSMD8 SRI PRMT2 SAMD9L OSTF1 TERF1 PTPRM MYL12B C1orf56 ATP8A1 METRNL CD320 CSNK1G3 SRPK2 MAP1LC3B SOD1 ATE1 STRN3 MXRA7 FOXN3 CCDC7 SESN1 MYO6 RAB27A LSM6 CCNY STAG2 JMJD6 MYL6 ARID4B MT-ND3 TMSB4X UQCRH SAMHD1 NFKB1 RUNX2 SFMBT2 FOXP1 URI1 PRKX HLA-DRB1 CCT7 RELL1 DISC1 CCND2 IRF1 PNRC1 CARD16 ANKRD13D PPP1R16B KLHDC4 RAD21 ABCG1 FXYD5 DDX21 STK4 NAP1L4 MAN1A2 FRY TERF2IP BLVRB DAD1 OXNAD1 MAP2K6 TSPO TMEM167B NDUFA12 APBA2 HLA-C DDI2 PIK3R5 COPZ1 P2RY8 RPS6KA5 PARP8 SNRNP200 SERINC5 CD247 GNA13 CAMK1D PPP1R13B DUSP1 ADAM8 TES ATRN RAP1GDS1 MAPK14 KLF13 ZNF609 ARHGEF3 FOXJ3 PIM1 SIMC1 ANKH GPR174 RPS11 GCLM DNAJB6 HLA-DQA2 N4BP1 CCL3L1 ARPC3 GALNT11 VPS13C XBP1 IK EML4 CHSY3 ZMYM2 FAM107B NEK7 NKTR ISCA1 PJA2 TC2N RAC2 STARD7 RBM26 S1PR1 MED14 TCF7 SMC3 RHD ZNF148 PACS1 KMT2E PLCL1 IFITM2 EIF1 FCRL3 VSIR ASH1L SELL PRDX1 XCL1 ARB2A NCOA5 SERTAD1 PCMTD1 CYTIP PPP3CC VIPR2 FCGR3A TRA2A EPS15 FOSL2 TNFAIP3 S100A6 RPS17 TRAPPC2 DTHD1 CTBP2 LUC7L3 HOPX ARLN EVI2B PDE4B PTPRE CDV3 ZCCHC17 OSBPL5 KLRC2 NCOA2 MT-ATP6 CLEC16A ARHGAP18 FAM168A GLG1 BST2 CDK17 ARID4A SLC75A1 RPS24 AHSA1 BLOC1S1 NPM1 RBM8A C9orf78 ZNF683 ATOX1 SUN2 STRBP ASXL2 FCF1 TRAPPC9 GRK5 ANXA1 LEPROTL1 BNC2 CMIP SEPTIN1 NDUFB2 SEM1 HNRNPU GRK2 DGKD GIGYF2 IFNAR2 LPGAT1 HINT1 CDK6 SOD2 GZMB KDM2B FNBP1 NSMCE2 OSBPL3 CCDC97 NCK2 HSPA8 MED26 YARS1 HELZ SLMAP DAB1 HBA1 TTC38 PPM1B PTBP2 RPS4Y1 CIRBP FMN1 UBASH3B CCND3 IFI16 PHF21A FGD3 HBA2 TRMT112 XPO6 TBC1D2B MRPL42 CELF2 KDM7A SP140 GNG5 MESD SPTY2D1 ATF7IP ELOVL5 TBK1 COX6C F2R HLA-DRB5 CXCR4 RBM39 TGFBR3 RCSD1 PBX3 DYNLL1 RALGDS IKZF3 ZHX2 GNAL PPT1 CENATAC KLRK1 ANXA4 ZCCHC2 VIM PRPF40A HBB IL21R WDR83OS POLR2K LGALS1 BCL11B RNF38 USP34 CD58 GPR132 SKI RABGEF1 MT-ND4 ANK3 ASCL2 TBC1D10C TBL1XR1 APBB1IP INPP5D INPP4A CTSS CD96 EPHA4 NFE2L2 HERC3 SKIC3 HIF1A RAPGEF2 PSIP1 GBP2 RAP1B CCT3 PDE4D SMCHD1 SBF2 SYTL2 PLAAT3 COXFA4 OAZ1 SLC38A1 RGCC TRIM69 MVB12B OPRM1 COP1 PYHIN1 LTB NAA35 DDIT4 HMGN1 LNPEP PLCG2 WDR89 EMP3 AGTRAP TPR CBLB ANXA6 RYBP TFDP2 ARMCX3 CUL4A PATL2 TSPAN5 RHOF S100A11 CLINT1 PRF1 MAN1A1 RPS2 LRRC8C LPIN1 RAB8B ABLIM1 NDUFB7 UBC ZDHHC7 UBE2Q2 CDC42SE2 ETFDH NPC1 KIF13B MRFAP1 APOBEC3G PSME2 TMEM131L WTAP RNF125 IPO9 FAM117A BICDL1 RNF149 SIPA1L1 DNAJC3 SMAD7 ETS1 UPP1 DNAJC1 LY9 IRAG2 ITPKB TSTD1 GPR65 SLC6A6 TMEM258 ATP5MK CAPZA2 RASGRP1 MALT1 ITGAM RUNX1 TMOD3 GSK3B RILPL2 SPPL3 MT-ATP8 SERF2 MAGOH RAN SLC11A2 STK17A REEP5 KLRC1 DUSP10 ZNF331 EPS15L1 SCFD1 NSD3 NOP10 GZMA PRKCI SIK3 CD48 IQGAP2 ATOSA HNRNPD ZBTB44 INPP4B SEC63 RSU1 SGCD ZC3H6 CLDND1 CNOT6L REPS1 ZRANB2 HSP90AB1 GNLY RICTOR SACM1L CDC42SE1 PTMS ARID3B IPCEF1 BCL3 WSB1 AGAP1 IL15 MT-ND4L EMB JUNB KMT2A SYNRG CMSS1 VPS13B PABPC1 KMT2D TIGAR ITCH PTPN1 PRKCE ULK4 ZFP36L2 MBNL2 MAP3K5 NELL2 TCF12 OTULIN LSM7 GBP1 PLEK C12orf57 ATP1B3 CNOT9 BCOR RNF19A PRKCA SYTL3 TBL1X A2M LYN ARHGAP15 TRAF3 RBMS1 BANF1 BHLHE40 COX7C COMMD6 TMPO RUNX3 PAFAH2 C1orf21 HIPK1 PPDPF TRAPPC1 LYST LCK CNOT2 FKBP4 SLC35F1 GPRIN3 SEC61G ATP9B TXN CCL4L2 STIM1 POLE4 EHBP1 IL6ST SH3KBP1 FOXO1 SLC25A36 CRIP1 TNKS2 ITGB1 MGAT5 PTPRJ QTMAN RPTOR RAPGEF6 MYL12A GZMH RALGAPA1 THEMIS TUBA4A SEC24B ZCCHC7 B3GNT2 PFN1 SEPTIN6 SRRM2 SLFN12L FYB1 CPNE8 UBL5 HSP90B1 PHTF2 IL12RB2 ZEB2 SNTB2 KPNB1 RSBN1L RBM38 EXT1 NDUFB1 ABR SMURF1 NEDD9 NFATC2 WBP11 HECTD1 RAP1A NXT1 DDX3Y NCKAP1 SRSF11 GBP5 MARCHF6 HNRNPH1 CYBA DENND4C RAB7A ISCA2 ATP1A1 GLIPR2 NCOR2 TNRC6B CERK DUT SERBP1 ADGRG5 CD8B NDUFB3 DENND3 RRAS2 AKAP9 DDX24 MYO1G PPP1CB TRIM33 NUFIP2 HSPA1A ATP5MF ADARB1 USP7 TNFAIP8 NR3C2 EPB41 BTG2 ANXA5 ST6GAL1 ATRX RFFL DDX39A MGST3 PNISR PSMB3 ATP6V0E1 CCSER2 TPD52 DCXR MAX SREBF2 GNAS TGFBR2 TSPYL2 TXNIP ETFB TMEM135 GPR137B USP9Y CD300A SLA MPZL3 HBP1 TAFA1 CORO1A C1orf162 ARGLU1 PBX4 SLCO4C1 SOCS1 CHMP1B BBX IFNGR1 RYK DCUN1D4 BRD1 RPS27L RHOT1 RPLP0 MORF4L1 TRIO TBC1D23 ARL4C STK39 JAKMIP2 SUGP2 PRDM2 RASSF3 NLRC3 PDE7A S100PBP SDCBP MIEN1 ST3GAL4 STUB1 MX2 IL32 TMBIM6 NAP1L1 TNKS CD160 KLRC3 UBASH3A ATP5F1E SH2D1A ZBED4 MRPL13 MAML2 GZMK RASA2 GOSR1 SKAP1 FMNL1 SAP130 SORL1 CD52 PCID2 CAMK4 ATM PLEKHF1 SPN ASAP1 MT2A WWP1 BPTF EFHD2 VNN2 NUCKS1

Column: crc-24-0310_data_sheet_2_suppsd2.xlsx-DE_Cluster_3_MDS_vs_AML-Column_1
Genes (1232): TSPYL2 CSDE1 RAPGEF1 CAMK2D PPP2R5A MAML2 GTF3A PPIG PARP8 AGO4 PCNX2 B3GNT2 ING4 GZMM CELF2 SAT1 RHD HNRNPF WDR83OS HSPE1 PRKCSH SMC6 PYURF BCAS3 GZMK CMC2 PLEKHA5 DDX3Y NKG7 SNRNP200 OSTF1 SYNE2 TIPARP ARPC3 NR3C2 RNASEH2C SMS ACTG1 VPS13B PKIA CHORDC1 COX4I1 EZR B2M EXOC4 TSPO DCAF16 NLRC3 TP53BP2 PPDPF FKBP4 TESPA1 COPS4 EMSY RASSF3 CCND2 RPS27L CCL3L1 EZH2 DAP MACO1 STXBP5 ARHGAP5 PSMD14 PPP1R16B JUND XPO1 TMEM107 SH2D1A FHIT CCDC66 EMB FUT8 SPAG1 EIF3L MT-ATP8 RABGAP1L ROCK1 SEC63 RPS18 SFI1 ANXA5 GNG5 LYSMD2 ANTKMT BLOC1S1 SLC38A1 SOCS1 MSN HACD4 CHCHD1 AGPAT4 HLA-DPB1 AUTS2 PRR13 NAA50 ZNF675 PPT1 ZNF217 ARID5B ST3GAL5 RPL27A FKBP5 MGST3 LGALS1 JMY SRRM1 TTN AKR7A2 LAMTOR2 PTGES3 NOP53 RBMS1 PARD6G CAPN7 JMJD1C DYNLL1 CD3G SERP1 IL10RA FTH1 COX6A1 SPOPL MEAF6 AIF1 CLYBL PRKAA1 CEP85L CPEB4 TM9SF3 PTMS GNLY ZMYND8 SLC25A3 ACTN4 MOB2 AGTRAP MIF MYL12A RPL35A CNPY3 SATB1 TMX1 ARLN GPR183 CDC14A SAMD9 CAB39 TPRG1 RABL3 GOSR1 FILIP1L CAMLG CCT5 RIC3 SAR1A ZFAND3 PDE4B RPL8 NDUFB3 DPYD RPL22 NDUFA13 CCT3 GSTP1 RPL37A HLA-DRB1 CCDC167 TNFSF8 CALM2 NSMAF PCSK5 PHTF2 PMEPA1 TMBIM4 PITPNA SPATS2L VTA1 SOAT1 RAB18 MX2 DDHD1 HCST RASA2 SRSF9 CD74 UPP1 RPLP2 KLF2 LSM6 DPYSL2 PPIA USP53 ABR SMAD7 MRPL58 S100A10 NICOL1 SS18L2 AREG IL6ST RFFL GBP5 SSBP1 STIP1 PBX3 MARCHF3 LEF1 ANKRD12 RPL9 ZFX GTF3C6 FNBP1 AGPAT5 RHEB RPS2 HMGB2 ISG15 ITPR2 HSPA8 IMMP2L RNF125 USP15 DDX52 DTD1 NUP214 YWHAQ SKI RALA STK38L SEC62 ANAPC11 ARRDC3 TECR TOMM20 NDUFS5 RPS14 RYBP RUNX2 RPL36 DNAJA1 PASK RPL10 GNG2 SOD1 ACTB SLC75A1 TAFA1 MYL12B RPS29 NTPCR SIPA1L1 NDUFA3 ARPC1B TIGIT TMEM117 POLR2L ESYT2 SOS1 NELL2 SKAP2 ARHGEF7 PHPT1 ANKRD49 APOBEC3G ENTPD4 INPP5A HNRNPDL DDX24 SAMD12 SRGN JUN MED31 LSM2 PSMB3 MRPL33 FOXN3 PRKDC AHSA1 RPL39 HNRNPH1 LAPTM5 MYLIP MRPL18 EMC3 MBNL1 COXFA4 HNRNPA3 AP2M1 TES C1orf122 TPT1 PSMB2 PLEKHA2 CAPZA2 PITPNC1 RANGAP1 PTPN22 PRF1 GTF2B MDM4 HBB GAS7 CAMK1D MAP3K8 FOXP1 NSD1 HNRNPA1 XAF1 RPL3 IFT25 CFL1 PNRC2 RAP1A SLAIN2 COPZ1 SH3BGRL PSME1 SGCD TOB1 DNAJB1 DOCK11 SELENOO PIK3R5 ADAM8 ARB2A C12orf75 PSME2 NUGGC RPS20 KLRG1 CBLB ZNF407 RNASET2 AP2B1 NAA38 SH3D19 NDUFB9 SELENOS UTY ALOX5AP PER1 CLEC2B JMJD6 HSPB1 SORL1 RPS4Y1 LCK DBI RRP7A ISCA2 RPLP0 PSMD9 RAP1GAP2 ATP5PF RPL13 RUNX3 ASMTL PSMB10 H3-3B PRPF18 ASCC3 RBCK1 SNX9 RPS13 CMSS1 CXCR4 INPP4A POLR2K COMMD6 PFN1 SEC23B COX7A2 PIN1 ATP5MK LSM1 ZDBF2 STAT5A MYO6 YBX3 SRRM2 PPP1R10 HSP90AB1 FAM174C ERAP2 RPL18A GMDS SNRNP35 CCNDBP1 TAF1D IFI44 MDFIC PABPC1 KLRK1 MLLT3 ENSA DNAJB6 RPS16 RPS10 TOMM6 NR3C1 ELMO1 SLAMF6 NDUFS8 SCP2 PHF3 ISG20 FAM13A KLF3 XRRA1 BBS9 SYTL3 CEP290 RALY RPL28 RGS19 TRADD FAM111A SRSF7 CD47 UBE2B GSTO1 CD3E SNX3 CNPY2 SCAF8 SH3YL1 CNOT6L IL21R SRSF10 GABARAPL1 PPP2R2B MT1X SERINC5 RAC2 BEX2 KDM2B PDCD5 RPL5 PTGER2 PLCB1 TRIM22 STMN1 CD63 TUFM GDI2 CROCC EIF1AY RAB11A CASP4 ACTR6 ZNF428 PSMD13 ZBTB1 ATG5 TOX TMSB4X CARD11 RPL37 DAB1 SNRPB2 SMC4 PLAAT4 CD96 VASP SRI ATP5IF1 MARCHF2 CDK19 UBR1 SLCO3A1 CFAP298 BTF3 FAS USP47 SRSF11 SPTBN1 UQCRH CD226 ANXA6 CCNY KRT10 ARL17A PBX4 KPNA3 CAPN2 PAXX ZFYVE28 BZW1 RPL21 KLHL5 NDFIP1 CRIPT CCDC93 MRPL43 ATP6V0E1 RILPL2 SOCS3 USP3 GIMAP6 RPL7 PRDX1 HOPX FHIP2A CAPZA1 SMYD3 ANTXR2 PRRC2C NDUFC2 NR4A2 ERP27 PHAX CCNH NOSIP RPL18 TMEM35B ADAM19 RIC8A CARD16 FAM177A1 YTHDC1 GNPTG PLCG2 PCNX1 VWA8 MYO1F APBA2 ITM2B PTPRE CST7 IFNAR2 SLC3A2 DSTN MAP3K1 RPL22L1 PRDX5 TSTD1 NACA MYBL1 MTM1 OCIAD2 IMP3 CDC42SE1 RPL31 UBXN1 ZNF638 LGALS3 KDM7A IL32 SMCHD1 ABTB3 OGDH PCBD1 LY6E ATP2B1 REX1BD LPP P2RY8 HNRNPU GAB3 S100A4 SLIRP UQCR11 IL2RG HDAC9 HSPA9 HLA-C KLF9 MAP4 ARHGAP26 OTULIN ITPKB SEPTIN2 HMGN3 RBM8A EFHD2 GNAS SPG11 SERF2 FNBP4 ATRAID UBE2I CDC42EP3 ZC3H12D SYF2 BTN3A2 RHOQ ANK3 TGFB1 FBXW11 MITD1 UBL5 BIN2 PLGRKT CACYBP NAP1L1 LRRC8C EGLN3 MATK SMDT1 STX16 UBE2L6 MSL2 TRMT112 ANXA11 COX16 IGF1R TMEM65 TUBA1A MFSD6 MTSS1 RPL34 TAF12 VAV3 PRDM2 GNAI3 CTSS RFX7 BHLHE40 WDR70 ALMS1 BRD1 PRIM2 DHX36 YPEL5 ACVR2A DUSP2 CERS6 RCAN3 NSA2 IK RALGAPA2 RGCC PDGFD ATP6V0B IER5 KLF6 GZMA CCDC57 RALGPS2 JOSD1 TBCK TIGAR HDGFL3 GABPB1 EEF1A1 LAMTOR4 BAZ1A SPIDR ARL4C MED14 SESN3 RAB5IF MEF2A PRKACB TMEM59 ZFP36L1 MVB12B PGAP1 LUC7L3 PPP2R2D EPHA4 SLC35D1 GCC2 ELOB LYAR GABARAPL2 MPC1 RPL23 CKLF IFI6 TRIP12 SMURF2 DDX5 HECTD1 FXYD5 JAML CPNE2 TBL1X VAMP8 SYAP1 PNN RNF19A CIB1 LSM7 STIM2 DDOST MYL6 CTSC CCNK TMEM14C DTHD1 SLC25A6 RGS1 USP16 CD69 ZC3H6 MAF PDE7A UBE2D3 ZEB1 WARS2 CLIP4 RAPGEF6 NDUFS7 PELI1 SPPL3 HSP90B1 SUN2 DOCK8 RPL6 STT3B VRK2 RBPJ RACK1 MAGOH PRKCH BORCS5 GLIPR2 SUB1 REEP5 RPS17 RORA UTRN TRABD HMOX2 YARS1 PRKX NSMCE3 ESR2 BOLA3 SEM1 TMF1 IFITM2 SIT1 EIF1 BTG2 S1PR4 BET1L SAP30 NMI TMC8 RASGRF2 STMP1 ARF6 CCDC7 EIF2AK2 CFH CLIC3 MT-CO3 SCML1 ZFC3H1 ACSL3 TCF25 EIF4A2 CCL5 PRKCA MRPL57 IQCB1 SS18 PIN4 HMGN4 SMAP2 TXNIP COMMD8 NUBPL IRF1 HNRNPA2B1 SSBP4 PNRC1 KIAA0825 DEMA1 UQCRQ TMEM131L HLA-F SPOCK2 DDX21 JPT1 CSKMT IKZF2 NEK1 CIRBP CD2 STAT1 CFAP36 KRTCAP2 RAD51B NMT1 HMGN2 TRPS1 POLR3E HIPK1 LSM8 ITGA5 EGR1 SIGIRR SFXN1 UBB HMGN1 ZBP1 PPP1R21 DUT UQCR10 TRIP11 MX1 TMEM258 EBPL H3-3A ATOSA WWOX MT1F SELENOW YBX1 ZNF611 TRAPPC1 RPS25 PTEN PARK7 DICER1 KGD4 NDUFV2 GADD45GIP1 NIBAN1 EVI2A CSTB NCOR2 TC2N SACM1L NDUFB7 ZNF609 HLA-DPA1 RASA3 TPST2 RPL13A CD8A RPL19 POLR3GL SC5D ARHGEF6 ZNHIT1 EDA SEMA4D ITGB1 CYBC1 CCR7 BACH2 COX6B1 PAFAH1B1 ELL2 AP2S1 NRBF2 CD8B NEDD8 NDUFB2 GPR65 TSR3 RIC1 THEMIS ATP2B4 RPL17 ELF2 SLC39A11 ANXA1 RPS8 DIAPH2 PFDN1 RPS12 MCL1 CALM1 RPL27 HPS4 FAF1 NDUFA12 HIVEP2 LAMTOR1 TNFRSF4 PAPOLA KPNB1 RPL32 TMEM50A ZEB2 SNED1 CCDC97 NPDC1 PFDN2 RNF213 CEP350 GMFG SFMBT2 TMCO1 GNAQ PDCD6 STX8 SNRPE FLNA ELP4 KDM5B GOLGB1 CREM COX8A CLIC1 ZCCHC8 SYNJ2 CORO7 RNF2 SRP14 LEPROTL1 ATP6V1F TIMM8B BRK1 RPL12 EXOC6 PSMB9 DDIT4 INPP5D DAD1 POMP GPX4 MRPL20 S1PR1 PHLDB3 ZFPM1 ATP5MF IRF9 GPR171 C1D SFMBT1 CYB5A NFYC TBCA NKTR PACS1 RPL4 POLR2J SH3BGRL3 BMERB1 PSMB1 MTCH1 SCOC CD52 OAZ1 BLOC1S4 CNST UBC GOLGA8A ARL6IP5 MAL AKIRIN1 ELOC MRPL51 ABHD17A NSD3 IL7R FYTTD1 RAN POLR2J3 SF3B6 VPS37B CORO1A ATP5ME FCRL6 TMEM160 VBP1 NME7 SYNE1 MAP1LC3B TAOK3 EMD NPM1 DNAJB14 NUCKS1 FBXW7 TEX14 ZNF331 BTG1 ILRUN EEF1B2 TMBIM6 INPP4B SIK3 DIP2A TAGLN2 UBE2V2 RPL36A TENT5C NDUFAB1 POLE4 SARAF SURF4 ABCC1 STAG2 MALT1 EEF1E1 SNRPG SUGT1 LENG1 SELENOH ABLIM1 RNASEK NHP2 TUBA4A HYCC2 NLRP1 PRKN NUP58 GBP2 BACH1 EIF4B GPR155 USP9Y IRAG2 GYPC EEF2 ADAMTS17 FASN PCID2 ATP1B3 BANF1 PPP1R2 ATP6V1G1 FOS ANXA2 GSTK1 TOMM22 WSB1 TNFAIP3 TNIP3 EEF1G METTL23 POLR2H THOC7 SRSF3 RBM25 CD28 PREPL RPS6KA5 SLC35F1 CXCR3 MED21 RPL38 ADAM23 TMA7 SDCBP ETV6 NONO PRKCB VOPP1 RPL14 CMTM8 TMEM204 CPQ RBM3 SBDS KAT6B ADAM22 SRSF4 RASA1 NFE2L2 PTP4A2 LCP1 SNRK RPL29 DENND5A LDLRAD4 OGT POLR2F CCL4 IER2 ROMO1 TMEM147 CHIC2 ATP5F1E CSGALNACT1 ANKRD30BL C12orf57 RC3H1 CD58 BAX LDHB RPS23 MAP3K4 UBXN4 KLF7 NUP50 AFF1 CDK17 CCDC107 HDDC2 TMSB10 SLC12A6 ZNF683 EMC7 PSMA7 PLK3 GNB5 NDUFA5 ANAPC16 SAMD3 OSBPL8 FBXL17 AHNAK FXR1 GSPT1 E2F3 PIK3R1 RPS5 YWHAB FRG1 FAM89B PRDX2 FGD3 COX5B MAD1L1 PCSK1N CD247 SFT2D1 ZNF655 SETD2 MXRA7 S100A11 QTMAN VKORC1 DECR1 CSNK1D DDX18 SSBP3 COMTD1 DGKA COX6C CDR2 APEX1 CARS1 BICDL1 SUSD4 PCED1B CD99 SH2D2A NCR3 RAB5C HNRNPLL AMD1 RRP15 IGFLR1 CMC1 COPS9 STUB1 KLF12 ASAP1 PLCL2 MRPL41 NCALD RPL7A TGFBR2 CYBA ZNF276 EVI2B NOP10 APBB1IP RNF114 DYNLRB1 FOXO1 MT-ND3 H4C3 TRAM1 SRPRA CEMIP2 COX17 RPS11 XBP1 ITGB7 RPL11 PHB1 RPLP1 VMP1 PATL2 KMT2D GZMH LYST PRELID1 OXNAD1 LPCAT1 ZBTB44 NSG1 AKT3 ASH1L EIF4EBP2 COX19 MT-ND4L BST2 C1orf21 PLAAT3 ZDHHC7 S100A6 NFATC1 PNISR MT2A SERPINB9 SNTG2 PDE3B OPRM1 USP24 CA5B RPS6 METRNL STOM PDCD10 GSDMD TNIK TXN HSPA1A RANBP2 RHOT1 MAGI3 SKA2 FDX1 BCAP31 NCOA3 FAM32A LRBA CAPRIN1 NAP1L4 TEX264 ZHX2 CRIP1 IDS XCL2 JAK1 HSP90AA1 SELENOT RPL24 NOP58 RHBDD2

Column: crc-24-0310_data_sheet_2_suppsd2.xlsx-DE_Cluster_4_MDS_vs_AML-Column_1
Genes (1948): PSMA4 SECISBP2 TP53I13 NFE2L2 BRWD1 PSMC5 ZNF292 ZNF207 GZMK GLMN MIA3 PPP1R2 H3-3A MRPL33 FOXP1 SKIC3 STUB1 UBR5 EIF4G2 ANKRD28 SNRPE CCT3 ACYP1 KMT2E SIPA1L1 ERLEC1 THEMIS ASXL1 SGTB SAT1 EMD CTSW TYMP ING5 HSPH1 DGKD NKTR PRKCQ BTBD9 DIAPH2 PHC3 STK4 FAM177A1 PTPN7 PPIL4 ATP5MF DDX60 TOX4 RPS11 ESYT2 ELL2 RSF1 ICAM2 ATP5MK PIN4 KMT2A CD6 TENM1 SERBP1 TGOLN2 CRTAM TADA3 PSMD14 DDX42 TMEM126A EEF1G BLOC1S1 BRAF GSTP1 RNF166 NUCKS1 HERC5 YWHAQ ANKIB1 CD53 POLD4 H2AZ2 MNAT1 PSMD9 NDUFC1 FKBP11 ZNHIT1 ARHGAP35 TRPS1 NUP58 SH3KBP1 SEPTIN2 DAZAP1 SDF2L1 TRERF1 TTC9C JAKMIP2 ANGEL2 PIK3R5 CARNMT1 C12orf75 UPF3B MYO3B SLTM SAMD4B RANGAP1 SAR1A IRF7 CYTH1 FKBP3 MT1X PARD6G ZNF638 CLINT1 TAF12 ZNRF2 AKAP13 SRSF10 NDUFA12 S1PR4 PAN3 PSMG2 ARHGEF1 TNRC6B SMG1 ARFGEF1 LRIG1 AP2M1 CCNDBP1 MT-CYB SMAD2 HYCC2 TMEM147 NEDD8 GNL1 BROX NIPBL TRA2B SUPT6H RNH1 SRSF4 PZP ADAM10 ST3GAL1 CD8B KIAA0232 NT5C3A BOLA3 YTHDC2 SENP5 NPEPPS C1GALT1 MCFD2 SPG11 TNFSF12 CD3G TPRG1 MPP7 CD8A CHMP2A EWSR1 SMG6 YME1L1 FCMR HNRNPA1 ACBD5 ATP5PF GNAO1 ANXA2 ANKH NDUFAB1 BCKDHB MT-ATP6 GRK2 MAPK9 DYRK1A SLC39A10 MPLKIP PDE4D POLR3GL INPP5D MECP2 C9orf78 ETF1 ARID4B GLIPR2 RHOH UQCC5 AK6 CTSD AKNA COXFA4 ATP5MG MINDY3 CCM2 CCDC93 MLX IDS GIMAP5 SETX TAP1 SF3B3 MBNL2 VASP CRIP1 GLCCI1 TANK EIF4A2 RALGAPA1 DENND11 CREB1 TRIM69 TPP2 HELZ OAZ1 PHB1 PLAAT3 FBXO34 PSMD11 MAP4K4 SMCHD1 ATP11B ABCB1 MALSU1 TSEN54 CLIC1 NMT1 PPM1G LPIN2 GTF3C6 MT-ND3 UBE3C RSRC2 PRR14L GTF2A2 NFKBIB UBE2V2 DSTN ACTR2 GET3 RPS2 FUBP3 ILF3 RPL39 RGS19 LSM7 FZR1 GNL3 IFI6 ZBTB20 RAB1B NCOR1 HACD4 CHORDC1 LSM6 PRPF40A SERINC1 COX6A1 CD247 SEC62 LIPA PELI2 HLA-B ENC1 TCF7 HLA-C RORA TGFBR2 SF3A1 GALK2 FAM174C POLE4 HERC4 PACSIN2 SPTBN4 DDX3X ANP32E CEMIP2 ZNF721 HBA2 CLEC16A TIAL1 STRN3 ITGAL MXI1 OGT RB1CC1 CNOT4 SETD2 ATOSA FUS CSGALNACT1 SEC22A TNFRSF1B RPS24 ID2 ARID5B IFI27L2 PRRC2B MYL12A SRP72 KIZ TRAPPC6A EMP3 MCUR1 KDM3B ZNF430 TMEM181 ANXA4 USP15 ASMTL ATL3 PA2G4 SPTBN1 TAFA1 TNKS RPS27 SNRPD1 SUMO3 PNN PPP1R18 PNRC1 KIF21B CMIP ASH1L RRAGA SFXN1 BMAL1 CDC42SE2 MRPL51 CMC1 TRA2A ERCC1 SMARCD1 ZNF44 NDUFB2 RC3H1 SRP54 PARP9 IRF9 SLC25A42 PLEK ARFGEF2 NDEL1 ITGB7 CKLF UBXN4 SUB1 BCL11B RASA2 NDUFB1 TMSB4X MAPK8 MAP3K1 ASB3 LTAP1 CCDC186 ANKRD36C PRKAR2A CD320 DDX46 SMAD3 SNIP1 PTGES3 DDIT4 ZSWIM6 LY9 VWA8 VIM TMX4 STAG2 ANKRD44 NUCLEOLIN LRCH3 TMED2 STX5 MAPRE1 SLC38A1 CD84 CIAO2B ATRX HNRNPH1 NONO ISG20 RSRC1 CARD8 FNDC3A DDX39A PLEKHA1 ERP29 ETV3 ZBED4 RAB1A PGK1 MICOS13 MARK2 ATP2B1 RASGRP1 RPN1 PRELID1 HPRT1 ITK ZNF148 CCAR1 TBCB USP34 NME3 TRPC4AP LAX1 WAC RC3H2 PMF1 EEF2 DNAJC5 FHIP2A ANXA2R INPP4A MACO1 HPS4 SNRNP200 PPP1R10 VCL YEATS4 TCF12 ROCK1 STRAP DHX36 APPBP2 PICALM USP48 SRRT MRPL57 ZFR RPS10 MBD2 ARF6 LDHA NCOR2 TMED4 PPDPF GNG5 UFL1 PDE8A TM9SF3 DENND4A NPRL3 PPP3CC CDK17 SGMS1 POM121C NBAS FKBP8 DDX21 LGR6 SCAF11 TOP2B PUM2 MAML1 SGCD SLFN5 PIM1 ERH ZNF736 UQCRFS1 RNF34 CFAP298 TGFBR3 MOB2 EIF3J CAPN7 TXNDC17 WSB1 ABCC1 SH3BP1 YY1AP1 SDCBP CTBP2 PER1 IL32 RNF115 KLRC1 MT-CO1 SLIRP PTCH1 PPP6R3 RAPGEF2 GABARAPL1 HAT1 SENP6 SERF2 RHOT1 NDUFB5 IER2 MT-CO3 ITGB1 HLA-E TRMT112 RPL13A PABPC1 ZNF593 HBB YARS1 POLR2H DDX6 SSBP3 RPL22L1 CNN2 MGST3 SHFL ARL2 DPP8 H2AC6 NUCB2 JUNB UBN1 B4GALT1 EXOG SKIL GRIPAP1 PSMA1 PTPN1 KIAA0319L MAP3K8 ELOB SCAND1 MTCH1 RAB28 PTPN2 ERCC5 TTC17 GALNT11 MVD H2AJ ITGAM AP2S1 FILIP1L GBP2 KPNA5 TOPORS BACH2 RNF149 PLP2 MAP2K2 GPRIN3 SEC61G IKZF2 LMAN1 BCLAF1 ZNF100 COPA SNRNP35 NAPA FGFR1OP2 CX3CR1 DNAJB14 CUX1 TMBIM6 RAD51B CDC42EP3 IGFLR1 JOSD2 PATL2 TALDO1 RCOR3 MRPS12 KANSL3 RPS21 ISCA1 ETS1 MT-ND4L TMEM258 ATP6V0B PRMT1 USF2 PSMA6 OASL PPP1R21 CSNK1G3 SSH2 TGFBR1 COX5B PAM EXOC2 GBF1 PSMD13 NDUFS7 NFKBIA ABCF1 HERC1 ANTKMT IGF2R DUSP16 CMC2 HECA BACC1 CHD1 NAA10 RSBN1L NXT1 PPIG PSIP1 SLC37A1 ZFC3H1 LEMD2 HINT1 TMEM41B SURF4 KLF6 PNRC2 SDHAF2 CTDSPL2 LNPEP TCEA1 RNF13 TENT2 DNAJA1 TNFSF10 ZNF346 SLC36A4 RBM8A HSPB1 CCNB1IP1 PPP2R5C SIDT1 NUP214 DCAF8 POLR2A TMEM14B TBCA ZBTB38 TTC39C MADD NSA2 FAM107B AKAP10 RNASET2 ANKUB1 ASXL2 STX12 HLA-DQA2 RBM43 ZC3H6 SPOP FRY RCAN3 UQCRQ NCR3 CCDC91 PIN1 RPL31 SELENOW IER3IP1 PRPF8 ICAM3 ZNF609 DNM1L ANKHD1 SAMSN1 ZZEF1 AUTS2 CCNI LIMD2 SEPTIN7 BLTP1 POLR2J DOCK11 PPP1R12A RPLP0 UBE2D2 CELF2 UCP2 MAX METTL26 TBC1D15 VAMP2 PKN2 KPNA4 TEX264 PTPRJ ZNF267 SMDT1 ZC3H7A CYB5A S100A10 MVP POLR2L RUNX1 ZNF529 SPATS2L ANXA6 SPOCK2 PSMC6 HSPE1 UQCR11 TRAM1 PDE3B RNF213 UBE2Q1 LARS1 PTS BST2 POMP ERO1B CISD3 THOC2 GNPAT DDRGK1 SH2D1A CRCP BEX4 TPM3 SNRPD3 ABRACL CIRBP RFX7 FOXO1 PRPF38B NEDD9 RPS15 FMN1 PPP2CA SERINC3 UBE2L6 NICOL1 DISC1 KHDRBS1 COQ4 RPS6KC1 CCPG1 KPNB1 CRTC3 SKA2 SNRPN RIF1 PTPN4 TUT7 SETD5 CREM KRTCAP2 PHF3 DCP1B IARS1 WTAP ADAR TPR RAD21 CDC14A IFNGR1 CARD11 NCOA3 MTHFD2 CASK DGKA TPST2 FAM53B GNB2 SPPL3 LSM4 USP37 EPHA4 EMB ANK3 ARPC1B MCOLN2 TMEM14C NMI PSME1 TNRC6C JUND RPS19 FYN VPS13C GPR137B USP14 COX4I1 PROK2 TBL1X GZMH FNBP1 DEK DUSP8 GPR107 BAX EVI2B CDR2 RNF114 SECISBP2L JTB RPS17 TMEM35B SCO2 SRRM2 SDHAF3 EIF2A RHOQ FYCO1 CD5 EIF2S2 E2F3 SCFD1 SIPA1 PLEKHA3 PPWD1 SLAMF6 ITFG1 YTHDC1 LUZP1 COX7A2L ARID4A NAA50 SEPTIN9 DTHD1 EDF1 BABAM2 SIRAL2 IKZF1 FGFBP2 HMGB1 PSMD12 ZCCHC7 FBXL15 POLR2F MRPL41 PCM1 B2M CAMK4 NUP98 ATXN7 CCL4L2 KGD4 NDUFB11 TM2D1 PHF1 ARL6IP5 ZNF331 TSR3 IRF3 ERAP2 PLCG2 KLF12 DPYSL2 CEBPB PNISR ARHGAP12 GNB1 SUN1 HCST SMARCE1 RPTOR WBP11 TUT4 AP1S2 COX7C SRSF11 TBL1XR1 TMBIM4 GIGYF2 SYNRG RPP21 NDUFA1 IRF1 BANF1 S1PR5 ARLN RNF168 DYNC1H1 CACYBP CD7 SUGT1 PPP4R2 UBR4 MAN1A2 UBXN1 ENSA ODF2L FAF2 CLDND1 SEPTIN6 GOLGA8A RBCK1 USP7 SAMD3 KAT2B THAP12 RPS3A WDR1 YIPF4 REV3L NDUFA13 CCDC107 TC2N PTPN22 RAB10 TRIP12 FYB1 NDUFS8 RANBP9 CASP4 SNRPB2 TGFB1 JAK1 TBC1D10C EIF4H NCOA2 SRRM1 DENND6A PAG1 CSDE1 TMEM205 PHPT1 SMURF2 OST4 STAU1 CALM1 NSD3 MPZL3 ZFP14 DYNLL1 S100A11 RNF167 SNAP23 MT1F FYRD1 RAN MEAF6 EPB41 ARIH1 PRRC2C PRSS23 APOBEC3G BRD9 AGTPBP1 ADGRG5 SRSF9 OFD1 APOBEC3H MVB12B PSMB1 MAU2 KLRC3 DCAF16 ERMN PDXDC1 CLIC3 MRPL47 TUBA1B RETREG3 CEP350 SFPQ F2R RNF19A XPO6 NIPAL3 ELOC KIF5B MAPKAPK2 SIT1 EPG5 ABHD17A DYNC1I2 ARMCX3 UBE2B TUBB4B HIVEP2 IDH2 TNFAIP3 NDUFA11 ADIPOR2 ANKRD11 PTPRC HSPA8 PEX39 RICTOR HNRNPL LMBR1 EIF6 PYURF GLUL CD52 NR3C1 CWF19L2 PHF21A S100PBP UQCR10 NSD1 COX7A2 BICDL1 CSNK1A1 CHURC1 HNRNPU ABT1 TRAPPC10 CMSS1 PPP2R2D CLIP4 THEMIS2 RCSD1 KDM5B ATP5MJ RBM39 SLC35F1 BTD YES1 CYBA RPL26 CIAO1 EIF4B SELENOK HPCAL1 DYM ZC3HAV1 KLRK1 STAG1 MTMR3 VAMP4 SRSF3 WDR26 DCP1A VEZF1 CDK12 CNOT1 CDK8 KCNAB2 FBXW2 RAB3GAP2 YBX3 FAM133B CD160 UBE2H FBXL20 LMBR1L CPSF7 NDUFB3 UBE2R2 MT-ND5 SQSTM1 IFIH1 SIL1 ZKSCAN1 USP24 HNRNPR PLCL2 CERK ARHGEF12 EBPL MBNL1 YPEL5 MRPL17 IQGAP2 VSIR ADA RAD23B GIMAP7 PTPN12 PHF5A SMYD3 DIAPH1 TAF1D ATF7IP LPIN1 MRPS31 NELFCD PCID2 MRPS24 ITGA4 CYBC1 CDC40 KLRC2 FUT8 NDUFS4 MTFP1 DYNLT2B TMX3 SLC37A3 CRTC2 ARID1A ZNF143 IFIT3 TNFAIP8 ADAMTS6 RUBCN SH3BGRL TNIK P2RY10 MIF YPEL3 AKAP9 BAZ2A KMT2C DCXR USP36 TAOK1 PIKFYVE JAZF1 HUWE1 PSMA2 CORO1A SF3B6 PTPMT1 RBPJ ATP5MC1 VMA21 SCP2 ANKLE2 CROCC INPP4B FOXN3 TARDBP NSMAF CERT1 ASCL2 USP9Y ARPC3 RAP1A NFATC3 SLFN11 DDIT3 TP53BP2 PIK3C2A EID1 ATP5IF1 ARID2 PRKCH SH2D2A IFIT2 CEP57 CDK6 RIPK1 CA5B LTB HGSNAT ELAVL1 MRPL52 CCDC47 MON2 ATP10A KDM2A XAF1 GLRX MAD1L1 GLG1 BACH1 HPGD ATP5F1E COMMD6 CNST TAGLN2 TCF7L2 QTMAN XRN1 SYTL2 MAML2 GPHN NCOA1 TCF25 GTF2H5 APRT MBP ATXN1 HMGN2 IL18R1 CDV3 ABHD14A ELF1 HNRNPH3 CHMP5 SRPRA SYAP1 ARAP2 OGA RPS4Y1 WHAMM TOMM20 FBXW4 TRIAP1 NCAM1 DBI CAB39 SMAD4 RIPOR2 N4BP2L2 LBH ARHGDIB CDK2AP2 PRDX4 KIF2A PLEKHG3 TESC TPT1 HAUS2 MLLT3 UBE2W LAMTOR2 TMA7 SYNE2 LAIR2 BPTF GZMA PRPF6 PIGU BUB3 GZMB MGAT5 SAP18 MAP3K5 NPC1 NDUFS5 PIP4K2A TOX ADAM17 CSNK1D ITCH CEBPZ JAK2 SLAMF1 HNRNPA0 CXorf38 HSP90B1 DNAJC7 RBM26 VDAC2 CIB1 PSMB10 USP25 HLA-DRB1 AGO2 TMEM230 CCL4 TRIM38 TNF TERF2IP CHD2 MAGOH GPCPD1 NPAT MT-ND1 PDCD5 FKBP4 POLR3E RNF187 POLR2B KRAS DEMA1 WDSUB1 TRAPPC1 BTN3A2 RAD23A FDX1 SUMO1 RAP1B LYST TSPAN32 NAAA WIPF1 ZNF160 MAN1A1 KLRG1 PALM2AKAP2 RGCC UTY PDCD4 APBB1IP TMEM160 BNIP3L DPP7 BTG2 S100A6 ZFP36L2 MGAT4A LITAF SLU7 ANAPC11 TRIM33 KCTD20 ERBIN CCND2 ADIPOR1 EXOC6B TRAPPC2 LDHB ZC3H13 MED4 NSG1 COPZ1 KPNA1 TSPAN2 SMAP2 SNRPA1 RNF145 PSME4 REX1BD NOP53 UQCC2 SLK MTFR1 STIP1 TOMM6 LUC7L2 PCSK7 RAC2 GLS CXCR4 CDC26 RASSF3 PFN1 MARF1 GPR65 TMEM107 HOPX OSBPL8 PSMB2 C1orf162 PACS1 HACD3 CHMP4A RO60 LGALS1 SMC3 CCDC7 LEPROTL1 BRD10 RAP1GAP2 BAZ1A CCT6A KIF21A RFTN1 UBE4A NR4A2 ANKRD17 AHSA1 SRP14 TBC1D5 TLN1 ETFDH CXCR3 RNF7 FCRL3 ELK4 COX17 STMN1 RSRP1 CEP95 HIF1A LAIR1 SGK3 RPS20 ZFAND3 FUBP1 ANXA5 PEX14 AP3B1 GNPTAB LARP4B KRT10 DDOST FLI1 DDX3Y SLFN12L SPAG9 ENDOG RPL10A DRAP1 ANKRD12 NPM1 CFL1 IRAG2 CORO7 CNPY3 SEC63 CHM PARP14 BRD1 ZBTB35 BUD23 LAMTOR1 EOMES CD300A NFATC2 RPS9 CORO1B KLF3 PDE7A CD69 KAT6A ZNF655 COPB1 ATP6V0E1 MT2A PRR5L FKBP5 VDAC3 ELOVL1 UBAC2 SHPRH ACADM UQCRH COX6C WDR37 CBLB RAPGEF1 ATP6V1F DYNLRB1 B4GALT5 SRI BRK1 RPL23 HLA-DRB5 CDC25B NUTF2 MAPK14 TTC19 BAZ1B NKG7 LCP2 RPAP2 FTH1 PDZD8 MFSD8 TBCC NOSIP RNF38 FBXO6 SF3B2 CCSER2 MED13 H2AC20 MARCHF6 NFIL3 ELP4 RPL36 ZNF91 SFT2D1 ARHGAP25 SRSF2 NDUFC2 TIMM8B CASC3 HNRNPC PLAAT4 DUSP2 IFNAR2 JAK3 ZNF626 VAMP8 BRD4 PCBD1 NDUFV2 LGALS3 GSTK1 CMTM7 MLLT6 UBE2F COX20 TASOR2 NOP10 EXOC4 GAPVD1 RAB5IF KDM6A GOLGA4 DIPK1A ISCA2 YWHAZ TRAT1 OSBPL5 MCTS1 PSMB3 RNASEH2C TPI1 PTGDS GDE1 AGPAT3 PPP3CB CBL TBC1D2B HIRA RUNX2 HIKESHI HSP90AB1 ANAPC16 PSME2 SMNDC1 NUDT5 PTBP3 STX10 JMJD1C STAT1 TMEM165 EVL NHP2 CHCHD10 ZHX2 FLNA CNOT6L CD99 PITPNC1 CDC5L GSTO1 TNRC6A DAD1 USP47 HNRNPD UBAP2 MT1E MITD1 LIME1 XRCC5 MDM4 GTF2B TMEM59 TAF15 IFITM2 HCLS1 QDPR MCTP2 UBE2K HNRNPUL1 RELB RPA3 MYL6 UBC ZCCHC17 MRPL11 NAA38 DUT DCAF15 ATM PCBP2 STAT5B ENTPD4 DAXX RBM33 TSPO SH2B3 EPS15 ZRANB2 ARHGDIA HBA1 GNG2 PARP8 FAM89B RILPL2 MXD4 PPIA CYCS AKT3 MACF1 SIGIRR REL COPS9 ZBTB4 PRF1 CEP85L PSMB9 NME1 PYCARD FNBP4 PAK2 AHCTF1 SNX3 PIK3IP1 MRPL18 POLR2K MT-ATP8 EMC7 RGS9 VPS37B CCDC88C SLAMF7 USP4 ATG2A RAB8B THRAP3 DUSP23 MRPL55 PTMS KLHDC4 ASAP1 BIRC6 CD2 TRAF1 CD63 APPL2 FMNL1 GBP5 HSP90AA1 EPS15L1 BCL2L11 NCALD SNRPG UBR2 GRAP2 SACM1L SMARCA2 NOP58 STIM1 RANBP2 PRDX1 PABPN1 SLA2 CYLD PRDX5 STMP1 SESN1 PCSK1N AAK1 ZMYM2 RAPGEF6 CCL3L1 PLCB1 FCGR3A ORMDL1 COL6A2 CSTB RBM25 MALT1 ATRAID TMSB10 MICOS10 ARHGAP15 METRNL DOCK8 TMF1 COG5 TSPYL2 HLA-A HSD17B10 CPSF6 KDM5A SKAP1 FKBP1A ST8SIA6 ITPKB TOMM5 SLC25A3 NAPB SRM RAB27A TUBGCP2 RGS3 VAMP5 CAPZA1 PLXND1 PGRMC2 MARK3 CYTH3 SS18L2 SARAF MARCHF7 EML4 IFI16 EMSY NR1D2 LUC7L3 ZBP1 HEG1 SAFB COX6B1 GFPT1 LSM2 HDGF LCOR CCDC59 LSM14A PPTC7 SERPINB9 FRYL PLCL1 NDUFB10 BIN2 PARK7 CYTIP NFKB1 HSPA1A TTC3 AGAP1 FAM117A GATAD2B DHX29 CENPC POLB TENT4B PAFAH1B2 TAX1BP1 DDX27 PTBP2 WDFY2 GCC2 GNA13 S100A4 ATG14 STOML2 SATB1 PJA2 AHNAK IL2RB IPCEF1 FCRL6 RPS6KA3 RNASEH1 LYAR G3BP2 MYLIP RNF11 PRDX2 CDADC1 PTPRA NUP160 ACTB UBE2D3 RPL4 ZFYVE28 WWP1 AFF1 COX8A PPP2R2B RABGEF1 COX5A SRGN TSTD1 PDHX SMC5 CDC42SE1 RBM3 IDH3G BLVRB NSMCE1 NCK2 PLGRKT BDP1 DIDO1 TXNDC16 SOD1 MIER1 NAP1L4 GAB3 WDR82 STAT4 NDUFAF2 IL10RA DDX17 RAF1 TMEM131L TNIP1 DHX15 TRIM44 BCAP31 PSMA5 POLR2I SP140 UGGT1 HNRNPA3 SIK3 PLEKHJ1 APC GSPT1 ATF4 FXYD5 ACAA2 POU2F1 CD96 PCNX1 RPL27A SF1 DENND2D SRSF1 NAP1L1 CCT5 SCMH1 LAP3 CCNH SUCLG2 PMAIP1 AGTRAP TRIP11 UBL5 IMP3 PCED1B SOCS1 IL2RG CZIB ST8SIA4 RBFOX2 VPS36 FMR1 ATP8A1 ITSN2 PDK3 TMEM156 SNRPD2 HERPUD2 EEF1E1 SSBP4 RPS18 NEK7 UCHL5 ATOX1 TEX14 NDUFA3 PRKRIP1 UBE2V1 GIT2 KLF2 PIK3CD WNK1 PRKAR1A ADNP GNLY TXNRD1 PPP4R3A RRP7A MGAT1 FBXW11 SUPT4H1 TXN PIK3R1 NDUFB7 FAM193A CAMK1D LAMTOR4 S1PR1 IKZF3 FAM8A1 GNG10 ALDH9A1 MRPL34 CFDP1 ZNFX1 TTC39B SLC4A7 CYFIP2 PILRB MRPS33 IREB2 GPR108 ARPP19 ZNF451 IMMP2L RBM27 AIDA DNAJC1 ZNF326 WDR55 ATP5MC3 MSI2 RBL2 PIK3AP1 FBXW5 ERVK3-1 STK17A OSBPL9 DOCK9 MX2 NPDC1 HMGB2 NF1 IK SLC44A2 CDC73 SYTL3 CD27 DDX24 EZR GAS7 HSPA5 KLRC4 BOD1L1 MTR RPS27L TCP11L2 ERCC6L2 PPT1 TSHZ1 GCHFR PFKP IQGAP1 RUNX3 MOSMO TAPBP VKORC1 PHF12 RNF125 PYHIN1 SNRPA GTF3A COPB2 NELL2 SP3 CD44 ZNF92 MTF2 BCAS3 CREBBP OCIAD2 HLA-F ESD TUBA4A GBP1 PKN1 SLMAP ANXA1 RABEP1 ELOVL5 SEL1L JOSD1 ABI1 ZNF683 PRDM2 DPM2 ADGRE5 SH3D19 EIF1 CARD16 PAFAH1B1 SUPT3H SH3BGRL3 GSDMD USP16 NEMF ATE1 FAM32A PHF20L1 EFR3A A2M UBB GATAD2A COX16 U2AF1L4 GGA2 FARS2 CENATAC GOLGB1 SYF2 LY6E USP9X FTL CCDC97 NME2 SNRPF HMGN1 STING1 FABP5 PGLS RPS13 MYH9 SUPT5H SP2 C12orf57 TMEM39A GNAS KDM2B GPR174 RBMS1
